Paper: PMC7617468
Source: Rummagene, which extracts columns of genes from supplementary tables. Genes are given as human symbols even where the study used another organism, and not in the table's order.

Column: EMS203328-supplement-File_S1.xlsx-CellAgeLookup-Gene_Symbol
Genes (142): ZNF148, SLC13A3, PRPF19, MCL1, TLR3, ETS2, HSPA5, ITPK1, BLK, WNT16, PSMD14, WT1, PMVK, LEO1, BRCA1, MAPKAPK5, MAP3K7, SPOP, RUNX1, KDM4A, TBX2, AXL, SMURF2, SYK, NOX4, SMARCA4, DGCR8, PEX19, TFAP4, FXR1, AKR1B1, LGALS3, ABI3, ATM, BRAF, DHCR24, RPS6KA6, IRF3, WWP1, MATK, GATA4, PSMB5, MAGOHB, ALOX15B, TOP1, EZH2, MAP2K1, TRPM8, MAGEA2, FOXM1, PDCD10, STK40, AR, GLB1, SFN, TYK2, PIM1, SOX2, ACLY, CSNK1A1, RNASEL, KSR2, ETS1, PKM, RAF1, SRSF1, CDK6, CDK1, PRKCD, CEBPB, ITPKB, MAST1, EHF, HDAC1, CBX7, MOB3A, DHX9, MAD2L1, TFDP1, FOXO3, PDZD2, SMARCB1, PPM1B, NEK1, SOX5, P3H1, DEK, CTNNAL1, NADK, NANOG, DDB2, NOTCH3, GRK6, DUSP16, LATS1, WNT2, STK32C, MAP2K6, ARPC1B, VENTX, RBX1, G6PD, TXNIP, WRN, MAP2K3, PAK4, ATF7IP, BCL6, AKT1, SERPINE1, IRF5, SP1, SUPT5H, DLX2, MYLK, MVK, MAGOH, TGFB1I1, SREBF1, CDKN1A, TPR, MCRS1, PATZ1, EWSR1, YAP1, MYC, SMG1, USP1, MAP2K2, SIK1, CSNK2A1, ITGB4, CBX8, AURKA, TRIM28, NTN4, STAT5B, NR2E1, CDK4, MMP9, OTX2, PRKCH
